Paper: PMC3853734
Gene lists read by software from the paper's tables and supplementary files (Rummagene). Names were converted to human gene symbols, whatever the organism studied; row order is not kept.

Column: marinedrugs-11-04390.nxml--Fractions
Caption: as recommended in the Jeffrey monograph [10] (Table 3, Table 4, Table 5 and **Table 6**)  HRMS of pigments contained in the Cp Ethanol 2 extract flash chromatography fractions and confirmation of Cp pigment composition-F1F2F3F4F5F6F7F8
Genes (6): F2, ATP5PF, F3, F8, F7, F5
